Gene lists read by software from the paper's tables and supplementary files (Rummagene). Names were converted to human gene symbols, whatever the organism studied; row order is not kept.

Genes (1243): FBL, FKBP2, TSG101, IMMP1L, PDCD4, PTMA, TCN2, EEF1E1, RTN4, PDLIM5, AIF1, LITAF, NCKAP1L, FRG1, ZCCHC13, SVBP, CXCR4, PTGES3, EEF1D, SH3BGRL, AKR1A1, ENO2, SSBP2, SIRT2, HCK, NDUFA5, POLR2G, QKI, NKAIN4, PARK7, MAF, PSME1, ENY2, AASDHPPT, RPS24, ZFAND6, RBBP7, FCGR2A, DUSP1, CTSC, MLF1, GDI1, ERP29, TAGLN3, CCNB1, VMP1, BTF3L4, TMEM256, LMBRD1, CBX3, TMEM50A, NDUFA3, SCOC, ZFP36L2, RAB11A, PRR13, FIS1, C1QB, CHCHD2, POLR1D, SSR4, KNSTRN, RPL41, ENPP2, DDX52, FAM107A, TMED10, VIM, SEC11A, CENPU, HACD3, PRMT1, VCAN, SLC1A3, TMEM205, RPL3, DDAH2, PRR11, OSTF1, BSG, ERH, SMC3, SON, LAP3, PHB1, SERINC1, RBBP4, IL1B, TMEM14C, NDUFA12, STMN2, TPT1, LUM, UBE2K, HNRNPK, DPYSL3, FKBP7, NDUFS8, FYB1, RSL24D1, NAE1, TIMM17A, ATP6V0E1, GLRX, PPIB, CYP2E1, FGFBP3, CCL4L2, RPS15A, COX14, MAP1B, VCF2, COL3A1, CAPZB, CTSL, TMSB10, NUDT5, RNF13, MLLT11, CYBB, ANXA1, AKAP9, PEA15, S100A10, PEBP1, MT-ND5, SCD5, FAM133B, CKS2, SGO1, HMGB1, PBK, MAGOHB, OLR1, VAMP8, SOX4, LPAR6, IDI1, SNX2, DARS1, GRB2, RAB13, HSD17B11, STMN4, SC5D, EIF4G2, BEX2, PTPN2, FCER1G, DDOST, CENPF, RPL4, AP2M1, AK2, ZFP36L1, ARPC3, DYNC1I2, LGALS3, MRFAP1L1, COL5A1, SDCBP, SUCLG1, ARL4A, ITM2C, MRPS33, TMEM100, SERPINF1, GLO1, GMFG, OCIAD2, IFT22, GSTA4, C19orf53, FOLR2, EIF1, LAPTM5, RPL7A, MAGED1, EPC1, TTYH1, RAB1A, SYT11, CRABP1, CKS1B, CDK1, NRCAM, SAT1, RPS17, BNIP3L, DPCD, BORCS7, SCP2, RPL8, MT-CO2, PSMD7, NACA, MRPS14, ATP6V1G1, CACYBP, PHPT1, CKB, P2RY13, SCRG1, DCTN6, ARHGDIB, TMEM98, MT-CO1, TUBB4B, ECI2, EIF5B, RAD21, UBXN4, SCG5, ITGB3BP, CBX5, SPCS1, MYO10, UBE2C, ELOB, TCEAL8, DSTN, RPL18A, HMGN2, VAMP2, TXN, ARLN, RBIS, RPS3, TSPAN7, PTN, PSMB3, ATRAID, NID1, CDC42, CSTB, C17orf75, ING4, FKBP14, GNG5, PRDX2, NAP1L1, CALM3, SUB1, RPS27A, ATP6V0B, HADHA, RPL26L1, RO60, ACTR3, SELENOP, SLC6A1, CEP15, COLEC12, FOS, FUS, HSP90AB1, BTG2, NDUFB9, SKA2, TOP2A, ADORA3, TUBB, RACK1, OAT, PTMS, BBS2, HMGB2, RPA2, IL6ST, LDHB, CKAP5, UQCC2, LRP1, RPS12, TUBA1B, SLC25A6, TOMM7, SH3BGRL3, DRAM2, S100A11, CD300A, SERF2, SSR3, HIGD1A, ETFRF1, RPL30, LSM8, CAPG, LAMTOR1, PFDN2, BLCAP, GSTM3, CTSB, MPC1, CREG1, PTGDS, ADAM28, YPEL5, ARL1, GAPDH, ATP5MC1, CYP1B1, RSRC2, CD74, XRCC5, NRXN1, RPS27, CCT6A, MGP, CAMTA1, DYNC1H1, ATP6V1F, SPAG9, COX8A, KCTD12, RIDA, PAICS, MCL1, DAZAP2, PHACTR1, SRI, HES1, KIAA0232, HNRNPF, ZCCHC17, RWDD1, NFIB, SULF1, LTAP1, RPL24, FBN2, ENO1, FADS2, UFC1, HNRNPD, ARPP19, ISLR, VBP1, RPL11, PMP22, MTCH2, FCGR1A, ARL6IP1, LHX1, SSTR2, PRDX4, POLB, HAT1, PPIH, MFAP4, BEX5, SLF1, RPS15, ARMC1, BEX3, SYT1, CRISPLD1, GPX1, PFN1, CCDC90B, CFAP276, MRPL18, CETN2, TIMM9, TRA2B, LAMP2, COX6A1, ERGIC2, ECH1, GAP43, TFDP2, BCAN, HIGD2A, NDUFB7, MRPS6, MPHOSPH8, TNC, CD86, KCNIP4, BCHE, GPX4, BCAP31, RPL6, TM2D3, COMMD1, DYNLRB1, TXNDC17, TUBB2B, GPX8, ESF1, ANAPC11, DDX24, SSB, TIMP1, HSPA1B, LIPA, YWHAQ, PFDN5, RAN, NDUFB4, FDFT1, PLPP3, UBC, RPS13, SEC62, RPN2, SNRPB2, COL1A1, MT-ND4, MGST1, ETV1, OMG, ZC3H15, CIAO2A, TSPAN6, RPS20, CLIC1, MAGED2, RGS1, EIF1B, MDK, PDGFRA, RNASE6, SRSF3, PCNA, IFI27L2, MAPRE1, SYT4, POLR2J, CALU, TMEM14A, TMEM106C, SOX21, HMGB3, RPL19, HCST, PGRMC1, BUB1B, DCN, PCDH17, RPS9, CCNB2, POLR2I, ATOX1, MZT1, NID2, NR2F2, SS18L2, SARAF, CIAO2B, RPS2, RPL31, CCT5, MAGEH1, SUMO2, APEX1, PDZD11, MKKS, MT-ND1, RPAIN, TREM2, LRRIQ1, PIMREG, TAX1BP1, LGALS1, TBCA, CNTN2, GRN, SRSF10, FZD3, THOC7, UQCRC2, CENPN, CCL3L3, RPL23, OGN, MYL12B, MRPL47, NME1, RAB18, CSF1R, MAP2, ID2, CMC2, SDHC, MRPL36, RPS21, CSRP2, MORF4L2, SNRPE, NUDCD2, RPL34, HNRNPA1, RPS11, VSIG4, RPL21, CTNNB1, ZFP36, ACTG1, LDHA, CCT2, GLIPR1, IDH1, HBG2, LGMN, RGS2, AP1S1, TPM3, BANF1, APOC1, YWHAB, RFC4, SPARCL1, LST1, FTH1, NDUFB1, REEP5, SNRPC, SGCE, NUSAP1, PWP1, HMGN1, CD14, ERP44, MS4A7, TPRKB, ANXA5, PET100, COL4A2, CETN3, DNAJC15, RPS8, TIMP2, TSPAN3, DYNLT2B, ENKUR, MAD2L1, CFAP36, HMGCR, ANKRD12, FAM229B, RPSA, LMO4, NPY, TPM1, GOLM1, RPS19, MYL6B, TLR10, MYL6, UCHL1, KIF9, VDAC1, FPR1, ETFB, SPON1, RBM3, RPL36, NDUFC1, CRYM, RUFY3, COL6A3, MARCKSL1, TMBIM6, CD83, CDKN3, DYNLT1, ARL3, RPLP1, BLOC1S2, HSPE1, NCAM1, CCL2, FN1, UBA52, HSBP1, SNRPB, PAX6, MORN2, ASPN, ZCRB1, SNRPD1, PLXDC2, GNAS, COL5A2, PRDX3, ZNHIT1, FAM162A, HSP90B1, MBD4, ENTPD1, SDHD, LRRN3, RIC3, NUCKS1, PSMB4, ST6GAL1, RPS14, MGST3, TMEM59, CFL1, NDUFB8, P2RY12, IFI16, SLC6A13, ATP5MK, PPT1, HSPD1, MRFAP1, C3AR1, ATP6AP2, FUBP1, LCP1, UGP2, CFH, WDR11, ACTL6A, HNRNPA2B1, PKM, SSR1, NHLH1, GPR183, CYB5A, SEC11C, RPL36A, HADHB, FNBP1L, EDF1, MT-ATP6, ZNF706, RNF7, NEUROD6, LAPTM4A, CD36, VAMP5, CENPK, P4HA1, ILF2, MAP3K13, PSAT1, ID4, DNAJB12, CD69, LSM3, CALR, ELOC, SPP1, SRSF1, UQCR11, STRAP, IFT25, MMADHC, TCEAL4, LIX1, IFITM1, CCL3, RPS28, TMPO, TCEAL7, ZIC1, BEX1, GSTP1, DHRS9, RAB9A, STX7, RBM25, SCG3, GLCE, ABCG2, H2AZ1, ARPC2, NELL2, MDH1, EWSR1, CNIH4, GPM6A, OTX2, PSAP, TMEM167A, TPP1, BDH2, DCLK1, EIF3E, EEF1B2, COX17, NBDY, SAT2, YWHAE, MAB21L1, PLIN2, UBE2V2, HPGDS, MEIS2, TUBB1, CD53, SNX21, PMP2, HDAC2, KPNA2, CD164, PTPRZ1, MFGE8, DNAJB11, ALDOA, WLS, FLRT2, SGK1, UBB, CTSD, ICAM4, SMC4, GABARAPL2, SMDT1, CENPW, RPL37A, U2SURP, ARF4, PSMB7, ATP5MC3, FSTL1, RNASE1, OAZ2, LSM6, SMYD3, GADD45B, IP6K2, CLNS1A, CD24, LAMA4, GANAB, EFNA5, AURKB, RPS7, CFAP298, ARID4A, SERBP1, ACTR10, TFPI, CFAP126, CCDC34, STARD3NL, RPL23A, MEF2C, CAPZA1, B2M, PPIA, ASAH1, C3, ATP6V1D, FCGRT, GNG3, PLTP, CTSS, RPS23, GLT8D2, MTF2, HSPA5, PAFAH1B1, CSPG5, NCAN, DMAC1, TPI1, DNAJA1, FRZB, DAB2, TUBA1C, TMSB4X, PRDX5, DCTN3, HSPA1A, RHOA, PPIG, CSDE1, RPL18, DBI, CCNI, SRP14, SCD, RPL13A, PCOLCE, RGS10, MT-CO3, SOX11, SLC25A51, SOX2, SFT2D1, DGUOK, RHAG, EDNRB, CXADR, GMNN, DNAJB6, RPS10, MNDA, SPCS2, RRM2, MT-ND3, NOP58, MAGOH, SSR2, UQCRH, CLDND1, UBE2E1, RPL26, PSMG2, TTK, C12orf57, VPS25, SERPING1, MSMO1, MRPL51, H3-3B, LRRC17, NDRG2, SELENOT, LEPROT, S100A4, PSMA5, SPC25, MEST, ADD3, LY86, KDELR1, KIDINS220, UBE2D3, ACYP1, RTN3, ACAT2, RPL36AL, UQCRQ, MASP1, FDPS, CSF3R, VCAM1, ABCB1, ACP1, BZW2, COA3, UBE2E3, RBPJ, ITM2A, CDCA3, PNRC1, VDAC2, SLC25A52, ATP5IF1, EVI2A, HMGN3, DECR1, KIF2C, GTF2H5, LBR, TUBB2A, BNIP3, GNB4, TMX2, CUTA, H3-3A, KERA, ENSA, SH3BGRL2, DCX, PLP1, CD59, LAMA2, RPA3, NSG2, TXNDC12, HAVCR2, FAM241A, MKNK1, SELENOW, NEDD8, MT3, HNRNPH3, DERL2, CD63, ZC2HC1A, RAP1A, FABP7, FAU, TCF7L2, TMIGD3, GJD3, CD99, SELENOK, VPS29, UROD, ITM2B, CNTNAP2, CHMP5, RPS27L, RBMX, PSMD4, STMN1, FCGR3A, CMTM3, PPA1, ELAVL2, COX7A2L, PA2G4, TMBIM4, RBFOX2, C1QC, ALOX5AP, ARPC5, OLFML3, RPL37, DNAJB1, GJA1, NDUFB5, OSTC, LUC7L3, SRSF5, GHITM, OST4, TYROBP, RPL35A, PGK1, SLCO2B1, CDKN1B, GTF3C6, MGST2, ESD, SLC7A11, NDNF, HSPB1, YWHAG, HLA-E, ACTB, GPR34, GOLGA7, RPL27A, NR2F1, PON2, YWHAZ, S100A6, BUB3, ERGIC3, CIMAP3, COPS8, FABP5, CXCL12, TMEM230, SNRPF, COX20, SMIM30, PPP2R1A, FTL, IGF2, COL4A1, TMEM35A, GPM6B, A2M, RSL1D1, BLOC1S1, LSM5, PSMD10, TMCO1, AKR1B1, S100A13, SNRPG, NR4A2, TRAPPC2L, NDC80, VDAC3, CAP1, RPS5, RPL29, CD200, SPARC, APC, CYCS, PSMC3, RPL15, RGMB, SRGN, TEX30, HMGCS1, CA2, RPL9, NDUFA11, RPL32, CDO1, H2AZ2, CNTN1, CKLF, ACTR2, TM2D1, LYRM2, RNF5, PFDN4, APP, SCHIP1, CHCHD7, DDX3X, COX6C, RNF181, COPE, EIF4A2, RPS16, APOD, ANP32A, NOVA1, JPT1, RPL10A, KIF5C, CTSV, EEF1A1, NOP10, OAZ1, CNN3, RPS6, TAGLN2, TBCB, CX3CR1, ATP5F1A, CDK4, SRSF7, SRP9, NPC2, C1QA, GINS2, PTAFR, NDUFA8, GPRC5B, PRDX6, H4C3, HMOX1, MATR3, HNRNPR, NDUFS4, PAIP2, SAR1A, FXYD6, CANX, PIN4, POU3F3, COA1, MORF4L1, TXNIP, COX7C, BMP5, RPLP0, CPE, RHOC, ABAT, BCAS2, SPAG16, NDUFA6, CNIH1, SDCBP2, PABPC1, FBLN1, RPL28, COX7A2, RPL27, RPL22, CSF2RA, NUCLEOLIN, TMED9, PDIA6, MT-ND2, CEBPZOS, SNRPD2, MT-CYB, NTRK2, MFF, NPM1, NDUFS6, MICOS13, EXOSC8, RPL5, CALD1, PNISR, ATP5PF, CALM1, HMGN5, ATAT1, COMMD3, LAMTOR3, UBE2T, RPS29, LRIG1, GNG2, RPL39, NDUFA1, GTF2A2, ERG28, ABI1, CNP, COL1A2, TSC22D1, NUDC, TRMT112, HSD17B12, BASP1, CARHSP1, CRIPT, NDUFB3, ADGRG1, COPS4, MCTS1, CNBP, MRPL22, HAUS1, CCNL1, RPL7, IFITM2, AAMDC, EGR1, BIRC5, POLR2L, NNAT, CDH11, RPS25, KLF6, THYN1, NUF2, RPL38, RDH11, TMSB15A, CLDN11, IFITM3, CKAP2, CLK1, PRXL2A, TCP1, CCL4, ANP32E, MRPL57, TUBA1A, IGSF6, GNG11, RPS26, RPL35, RPL22L1, RACGAP1, PCP4, LY96, TCF12, RTN1, LAMTOR5, WSB1, TCEAL9, SGCB, DDX5, TRAPPC4, CTSK, C1orf54, SERPIND1, SAMSN1, TAF9, ARF1, BHLHE41, ATP1A2, RPS4X, WBP4, SNRPD3, TMEM9, NASP, PNRC2, PSMA7, COXFA4, DDX51, NAA20, TCF4, GET1, PTTG1, SLC25A5, NDUFS2, NDUFC2, ANAPC16, CCDC167, JKAMP, NPL, NEUROD1, DAD1, NREP, KIFAP3, MYL12A, RPL10, CLU, RBP1, ANXA2, LARP7, PFN2, COL4A5, MRPL27, SNRPN, CAPZA2, MARCKS, PSENEN, AKAP12, PTPRC, MEAF6, RPL14, RPL12, RPS3A, SRSF11, TIMP3, PCMT1, IFNGR1, PRDX1, RPS18, CIRSR, NSG1, HDDC2, ELAVL4, ARL6IP5, PAFAH1B3, ACTR1A, EID1, ATP5F1E, ABRACL, MERTK, PHYHIPL, YBX1, CALM2, KMT2E, GLUL, ZWINT, NSMCE1, S100B, UCP2, MCM7, TPM4, CRABP2, BTF3, COX7B, CD84, MRLN, FOSB, NRN1, FOXP2, PCLAF, LAMTOR4, CPVL, PRC1, TXN2, CSNK2B, CST3, RPLP2
Column: mmc2.xlsx-Fetal_brain_4-Unnamed_0
Caption: and the XIST gene was identified as a cluster marker of CTIP2 excitatory neurons (**Table S1**)  Table S1. Differentially expressed gene lists identified by MAST in hues66 organoids, related to Figure 2

Genes (1216): OSTC, RPL34, FTL, RPS2, PBK, GLCE, HES1, MORN2, SUMO2, RPL26, RPL37A, GADD45B, ATOX1, CSF1R, PDZD11, TCEAL7, ZC3H15, GMFG, ZCRB1, HACD3, VCAN, OAZ2, NDUFC2, VDAC1, SPARCL1, CD83, PAFAH1B1, CSRP2, GHITM, HSBP1, ETFRF1, CTNNB1, COPE, TMEM230, A2M, IDI1, GPRC5B, ELOB, ID4, ING4, RPS4X, NEUROD1, POLR2I, MYL12A, SPAG9, NUDT5, UBE2T, COL4A5, POLR1D, MRPS33, HSD17B12, RPS18, MFAP4, LGMN, NCAN, SRSF10, TSC22D1, ANP32A, TBCA, LRRIQ1, PSMD10, FKBP7, PEBP1, CRIPT, LSM6, TXN, MAGOHB, UBA52, ACTR2, ENY2, RPL22, CKLF, PAICS, RPL10A, HSPA1B, COL4A1, MERTK, EXOSC8, RPL41, H2AZ1, TBCB, RPL7, DNAJA1, MT-ND4, RPS21, UGP2, RPS5, ENO1, ST6GAL1, ZIC1, CENPK, MORF4L2, FKBP2, GAP43, CUTA, SELENOW, COMMD3, CCL3L3, LEPROT, GPM6A, RUFY3, BDH2, SERINC1, IL1B, CCL4L2, HDAC2, TPM4, MRPL36, PSMG2, CRISPLD1, TCF12, OLR1, COX6A1, C12orf57, OGN, TPT1, GET1, CCL4, SELENOK, SLC7A11, UQCC2, SS18L2, MTCH2, TMEM98, LMO4, CDCA3, CCNB2, UBE2V2, C3, CYP1B1, RPL36, PGRMC1, HMGN3, NUCLEOLIN, TPM1, RPL14, ZFP36, SRSF3, CAPZA2, NACA, DYNC1I2, ANXA5, MYL12B, PAFAH1B3, COMMD1, ARID4A, RBIS, ADAM28, ANXA1, TTYH1, CNTN1, NRN1, CIAO2B, AKR1A1, LAMTOR1, TCF4, LARP7, TCEAL4, CNP, SLC25A5, MNDA, YWHAB, RPS15, NRXN1, PDCD4, B2M, TIMP2, KIAA0232, EIF1B, NDUFS6, C1orf54, PRDX2, S100A11, IFT22, ALDOA, C1QC, NDUFB5, GPX8, LYRM2, HMGN5, CD200, HNRNPK, VBP1, MKKS, CCDC90B, SGO1, TM2D1, IFT25, TPRKB, NDRG2, TCEAL9, AAMDC, ATRAID, MT-ND3, GPX4, APOD, SCHIP1, BUB3, NPL, EIF5B, PCP4, CNTN2, MKNK1, COX7B, MRPL57, TMED9, VCAM1, CKAP5, TMSB15A, TMEM205, FN1, SYT1, SGCB, RBBP7, ECH1, PAIP2, CSF3R, ARLN, FDPS, NDUFB1, RPS12, RTN1, RACK1, RPS26, BHLHE41, BSG, HMGB3, ELOC, SCP2, ACTR10, SELENOP, MCL1, KPNA2, DUSP1, HDDC2, DCTN6, CKS2, EID1, LRRN3, CCL3, SMC4, OLFML3, MGST2, NDUFA12, BEX2, BTF3L4, SPC25, MCM7, ENSA, CTSB, ERGIC2, ETV1, RPS6, PLP1, RPS27L, RPL23, CENPW, LUC7L3, DDX24, SFT2D1, SCRG1, ABCG2, NREP, GSTP1, HNRNPA1, CKAP2, HSPB1, CPE, ACP1, HIGD1A, CD36, RBFOX2, RPS10, RPS9, TMED10, NSMCE1, PSMD7, CD69, VSIG4, FABP5, FOS, HSP90AB1, VAMP2, MYL6B, SRSF7, SH3BGRL, VPS29, HADHB, SLC6A13, H3-3A, DCN, CALM2, PMP2, GSTA4, IFNGR1, SUB1, NDUFA3, COL1A2, RPS7, DAD1, IFITM3, LAMA4, LBR, ATP5PF, CCNI, SIRT2, PSMA5, RAB18, RPS3A, NAP1L1, ACTR1A, KIF9, LST1, CYBB, BNIP3L, PDIA6, VAMP5, MAP2, MAGEH1, FAM229B, ARPC3, PHB1, BTG2, HLA-E, TUBA1C, HNRNPR, TCN2, PPIG, PTPRZ1, NAA20, PHYHIPL, RPS24, NR4A2, NDUFA8, KDELR1, WLS, AP2M1, MRPL18, RDH11, GLT8D2, MRPL47, RIDA, APC, SCG3, ARL6IP5, COX6C, NEUROD6, SGCE, TOP2A, CX3CR1, SNX2, LSM5, RPA2, FCGRT, NOVA1, SDCBP, PDLIM5, CFAP298, PAX6, CDK4, LAPTM4A, SH3BGRL3, FRG1, ELAVL4, RFC4, SAT2, ATP6V1F, MDK, CETN2, FXYD6, EIF4A2, ISLR, FIS1, AIF1, NRCAM, BLCAP, RPS16, PLXDC2, PSMD4, PFDN2, RAB13, RPAIN, ANAPC16, IFI16, GPX1, SCG5, GTF3C6, ETFB, ATP6V0E1, NDUFS2, ATP5MC3, NR2F1, MBD4, DPYSL3, KIF2C, MORF4L1, RPS20, OTX2, EEF1B2, GRN, SNRPF, DRAM2, HIGD2A, CNN3, MARCKS, C1QA, TFDP2, RPL18A, CD300A, CMTM3, FUS, ZNF706, ATP1A2, PRMT1, MZT1, PSENEN, GDI1, CAMTA1, PLIN2, EDF1, RBP1, MGP, ZWINT, STMN2, ABRACL, SARAF, SRI, CCNL1, LGALS1, LAMA2, CD99, COL3A1, CXCR4, ACTL6A, RPL5, ABAT, CIRSR, ITGB3BP, CALM3, CSNK2B, NCKAP1L, CALM1, LITAF, MT-CO1, ENTPD1, GRB2, SLF1, CNTNAP2, SELENOT, CAPG, TIMP3, DNAJB1, STARD3NL, ARMC1, FSTL1, MRPS6, CXCL12, SNRPE, UBE2E1, PLTP, ATP6AP2, KCNIP4, GNG11, RSRC2, NHLH1, ATP5F1E, RPS15A, CXADR, STX7, GABARAPL2, ANP32E, PIN4, OAT, KNSTRN, POLR2L, ATP5IF1, CSPG5, CRABP1, PRC1, POLB, PCOLCE, TSPAN7, TRAPPC4, CBX5, NAE1, CTSL, CSTB, LIX1, DERL2, NUCKS1, BUB1B, RPL38, PMP22, TLR10, BNIP3, PRDX4, TUBA1A, ABI1, CIAO2A, SCOC, IGF2, PTAFR, SGK1, COX8A, CCT5, ENO2, RPS13, UQCRQ, CEBPZOS, SUCLG1, LMBRD1, TMEM59, TUBA1B, ATP5F1A, PSMC3, MARCKSL1, BANF1, WSB1, CD84, CST3, CCT2, TXNDC12, MGST3, LSM8, ARPC2, CYCS, NPM1, FOXP2, YBX1, ZFAND6, KLF6, RPL35, ERP44, MRPL51, RRM2, IFITM2, THYN1, RHOA, HAUS1, NUF2, TAGLN2, GNG3, BCAS2, MT-ND5, CDKN3, RPS14, VCF2, EVI2A, MPHOSPH8, NSG2, HSP90B1, ID2, ERG28, SERF2, ERH, SPON1, SC5D, COPS8, AP1S1, LPAR6, RNF13, CPVL, SNRPB2, TIMM17A, TRAPPC2L, SLCO2B1, CLNS1A, SERBP1, MSMO1, SPAG16, RNF5, JPT1, RHOC, TMEM100, TXNDC17, YPEL5, TMEM14C, THOC7, FAM107A, GPM6B, RIC3, TMEM256, ESD, FDFT1, GPR34, RPS27A, NOP58, BCAP31, PWP1, BEX3, ACYP1, LCP1, TRA2B, RGS2, SKA2, PON2, RPL22L1, TSG101, SLC1A3, MT-CO3, ESF1, ATP6V1D, TRMT112, RBMX, NUDC, CAPZA1, ENPP2, PNRC1, PRR13, AKAP9, ENKUR, CFAP36, SMC3, LDHB, PSAT1, SNRPD3, PCLAF, NID1, RPS23, FLRT2, SMYD3, RPL4, SERPING1, KIF5C, NUDCD2, HMGB1, PPT1, ACTR3, NDUFA5, CA2, TIMM9, GPR183, TUBB2A, TEX30, TMCO1, UCP2, DYNLT1, P2RY13, APEX1, TMPO, ARL6IP1, LIPA, RPS27, TMEM167A, MEF2C, GLUL, FAU, HCK, SRSF5, MLF1, DCX, CMC2, RPLP1, BEX5, COX14, RPSA, RPL3, TMSB10, CCL2, PSAP, HSPD1, FBN2, PTGDS, VAMP8, PHPT1, QKI, SSB, MAPRE1, FBLN1, DDOST, CDH11, TMEM50A, PPIB, RPL39, ZC2HC1A, MT-ND1, CAP1, ALOX5AP, COL4A2, CFH, RPS28, TAGLN3, TMBIM6, GJA1, TAX1BP1, ANAPC11, ARL4A, PET100, FADS2, RPL26L1, ZFP36L1, SNRPC, ZNHIT1, MAB21L1, SYT4, MFF, FPR1, MYO10, PSMA7, RNF7, HNRNPH3, TMSB4X, XRCC5, RTN4, GLIPR1, HMGCR, LRRC17, SSR1, RPL9, SRP14, CTSC, RAB9A, RPL31, EDNRB, MAD2L1, RBM3, ARF1, BZW2, TCP1, YWHAE, COPS4, VIM, CBX3, MMADHC, AKR1B1, SNRPD1, TMEM35A, TUBB, TTK, NDUFB9, MRPL27, CKB, RPL36A, LAP3, COX20, KMT2E, RPL13A, PSMB7, CFAP276, P4HA1, YWHAQ, APP, LRIG1, PHACTR1, LAMTOR5, PTTG1, RPL19, CENPF, RAN, SOX11, LGALS3, FCER1G, FYB1, MRPS14, PTPRC, RPL18, NDUFS8, TUBB4B, TMX2, COX7A2L, SRP9, NNAT, AKAP12, OMG, TMBIM4, SOX2, NCAM1, RPS19, DECR1, APOC1, CHCHD2, PTMS, MAGOH, ILF2, RPL24, TNC, ANKRD12, NME1, MEIS2, SNRPB, IMMP1L, OSTF1, TSPAN3, CSF2RA, PARK7, RGS10, ZCCHC17, CD14, TPM3, COL5A2, ANXA2, GTF2H5, TYROBP, NDC80, NPY, FOSB, BIRC5, RPL37, CENPN, IL6ST, RPL6, NKAIN4, GNB4, PKM, RPL32, PPP2R1A, RPN2, ACAT2, IP6K2, DARS1, UQCR11, DAB2, SPP1, SSR2, RPL23A, MAF, HNRNPF, COX7C, FBL, CALD1, COL6A3, GTF2A2, EEF1E1, BCAN, MT-CYB, VPS25, FTH1, MAP1B, SOX4, CNBP, PFDN4, SNRPN, HBG2, SSR3, ATP6V1G1, BMP5, MFGE8, DNAJB6, ITM2C, CHCHD7, SAR1A, PNISR, GNAS, RAB11A, SEC62, TCEAL8, EEF1A1, U2SURP, NBDY, RPL28, PTMA, PABPC1, GNG5, NDUFA1, MEST, SDHC, C3AR1, BLOC1S2, BTF3, ZFP36L2, ARPC5, TAF9, RPL10, MATR3, CALU, SCD, POLR2G, SSTR2, SRGN, MAGED2, BCHE, ADGRG1, SRSF1, PEA15, HNRNPD, TSPAN6, FCGR2A, SCD5, LHX1, YWHAG, SMDT1, MASP1, PPA1, TXNIP, ELAVL2, BBS2, MTF2, HSPE1, CANX, CLK1, CRYM, MT3, RO60, HSD17B11, OST4, RBBP4, PFDN5, ARF4, OAZ1, UQCRC2, EPC1, CCNB1, HMGN1, LDHA, CDK1, LY96, PLPP3, C1QB, LAMTOR3, RGMB, REEP5, MICOS13, PCNA, DCLK1, RPS29, TMIGD3, CD24, CD53, GOLGA7, TM2D3, IFITM1, ARL3, COLEC12, CD59, FABP7, POLR2J, MDH1, UBE2D3, NASP, COL5A1, PRR11, NTRK2, ADD3, NELL2, IGSF6, PTN, VDAC2, MT-ATP6, CIMAP3, ARPP19, VDAC3, CACYBP, H2AZ2, RPA3, PFN1, CREG1, RNF181, EEF1D, CEP15, SERPINF1, DDAH2, TIMP1, RBM25, HMGB2, S100A6, LAPTM5, S100B, VMP1, MRFAP1L1, COX7A2, ITM2A, FCGR1A, MPC1, CTSD, RPS11, GMNN, BEX1, FCGR3A, RNASE1, NSG1, SAT1, DYNC1H1, DBI, FNBP1L, CLU, JKAMP, S100A10, PDGFRA, CDO1, LTAP1, NR2F2, ATP5MC1, NDUFB4, GINS2, LSM3, RPL30, COA1, TOMM7, PSME1, MCTS1, HSPA1A, SPCS1, RAP1A, DDX3X, DPCD, CLDN11, RPL35A, HMOX1, ATP5MK, NDUFB3, KIDINS220, PRDX6, RPLP2, CTSS, KIFAP3, RPLP0, SNRPD2, RAD21, CLDND1, RPL21, GLRX, SRSF11, RGS1, ERP29, RBPJ, TFPI, RSL1D1, CAPZB, MAGED1, HAVCR2, HMGCS1, FOLR2, UFC1, LAMTOR4, CETN3, UROD, SYT11, H3-3B, UBE2C, HPGDS, MRPL22, AASDHPPT, RNASE6, SVBP, COA3, TMEM14A, SLC25A6, GNG2, ADORA3, ASAH1, HAT1, RSL24D1, RPL8, CENPU, STMN1, DAZAP2, ITM2B, PRDX3, SAMSN1, EGR1, PNRC2, UQCRH, COX17, TMEM9, PGK1, CFAP126, EIF1, UBE2E3, DCTN3, DDX5, EIF4G2, NID2, RWDD1, HNRNPA2B1, CD74, ATAT1, DGUOK, CDKN1B, CTSK, CD164, GAPDH, BLOC1S1, HMGN2, CCDC167, CALR, UBB, HSPA5, DSTN, COXFA4, UBC, ATP6V0B, DYNLT2B, SPARC, PRDX5, SEC11A, MRFAP1, H4C3, SEC11C, P2RY12, SSBP2, TUBB2B, TREM2, RPL12, C19orf53, LUM, RPL36AL, SERPIND1, RPS8, ECI2, KCTD12, STRAP, CHMP5, SULF1, ARL1, MGST1, CNIH1, SPCS2, TMEM106C, LY86, PCMT1, CD63, GSTM3, CDC42, NDUFC1, ACTB, BASP1, TPI1, RPS3, EWSR1, GLO1, SDHD, PSMB3, OCIAD2, IFI27L2, RTN3, S100A4, MEAF6, EFNA5, IDH1, AK2, RPL7A, RPL29, RACGAP1, ERGIC3, TPP1, RPS17, PRXL2A, NDUFA6, MT-ND2, PA2G4, PTGES3, GANAB, STMN4, CYB5A, MYL6, FAM133B, ASPN, FAM162A, BORCS7, MLLT11, UCHL1, HCST, PCDH17, RPL27A, ARHGDIB, CD86, PPIA, MT-CO2, CSDE1, SLC6A1, SNRPG, RPS25, FUBP1, COL1A1, FRZB, RPL27, CARHSP1, CCT6A, PSMB4, MS4A7, NPC2, PRDX1, DNAJC15, RPL15, SSR4, NDUFS4, SMIM30, FZD3, RAB1A, NDUFB7, CCDC34, FGFBP3, EIF3E, ACTG1, PIMREG, CFL1, NOP10, DMAC1, KERA, UBXN4, TCF7L2, RPL11, MAP3K13, AURKB, WBP4, POU3F3, NUSAP1, LAMP2, NFIB, CKS1B, S100A13, DYNLRB1, CRABP2, CNIH4, NEDD8, PPIH, SON, YWHAZ, DHRS9, PFN2, HADHA, LRP1, MRLN, CLIC1, NDUFB8, GOLM1
Column: mmc2.xlsx-Fetal_brain_4-gene

Genes (1375): PCP4, HPGDS, OTUB1, GNG3, FKBP14, DPYSL3, CLTA, SERP1, DCX, GDI1, PRR11, S100A11, TMSB4X, OCIAD2, CCL3L3, TMEM14B, TMEM14A, ROPN1L, CANX, CLDN5, CAPZB, TMEM132C, APOO, ZMYND10, MT-ATP6, CFAP276, CIMIP2B, STMN1, SLC25A6, MGST3, UBE2L3, TM2D1, PSMB7, C17orf75, TYMS, SELENOW, FECH, HSPD1, UBB, PIERCE1, RRM2, CDK1, ESF1, BTBD3, TMEM14C, NUDT3, CTSB, RPL8, FAM229B, ANXA6, PSME2, CTHRC1, SRSF9, MT-CO1, LGALS1, NFE2L1, RBP1, TMEM117, MYDGF, RPL14, MNS1, RIIAD1, TSPAN3, CBX3, CLNS1A, C22orf15, EMX2, ENAH, C6orf118, ENPP2, ACTR1A, SPTBN1, GNG2, CITED2, HSPA1B, P2RY13, LAPTM5, ENO2, SPAG8, YWHAE, PROM1, HSPA5, ANXA2, TOMM7, ESD, MCFD2, MS4A6A, TCEAL7, PNKD, SPAG16, BASP1, POLR2B, ECT2, MND1, HMGB3, RPS27A, RHAG, SPARCL1, IFI16, TOP2A, ID2, LAMA4, PRC1, CAP1, PHF5A, AKR7A2, CISD2, EIF4G2, CPE, GTSE1, DECR1, PRKAR1A, TMEM59, EEF1A1, CHID1, C12orf57, RNASE1, PHPT1, SPC25, ACYP1, FBLN1, LAMB1, CNN3, PUF60, JUN, SYT4, COMMD8, EIF1AX, LST1, DYNLRB1, CIMAP3, S100A4, POLR2I, BUB1B, ZIC2, PTOV1, NCOA4, NHP2, SYNCRIP, HMGN1, PPP1R17, KGD4, TRMT112, FAM81B, NAE1, NDFIP1, CCDC167, FKBP7, CYSTM1, MSX1, GGCT, MT-ND2, SHANK3, H2BC9, FOLR2, S100A6, SNRPD3, CRMP1, SERF2, CRABP2, GPRC5B, LAMA2, MT1E, TMEM205, GRAMD2B, YWHAZ, VTA1, CDKN1B, TAGLN2, XRCC5, CNIH1, SRSF11, CFAP90, IGFBP2, TPM4, TMEM68, TUBA1B, FUBP1, PSIP1, KDELR1, PMP22, CDH11, PFN2, MAGOHB, TEX9, PFDN5, PSMD14, RPL18A, RPS19, CYBB, TSPAN6, GAPDH, COX6B1, CLIC6, SEC11C, SERPING1, MT-ND4L, PCOLCE, FCGRT, GSTA4, SMIM14, BPGM, SYT1, CXCL14, BUB3, TOMM20, CALM2, DCTN6, SDCBP, UQCRB, CDH2, MLF1, CSTB, YWHAB, TUSC3, GGH, DYNC1I2, HDAC2, KARS1, SULF1, ST13, CD53, SLC25A39, COL18A1, FKBP2, MSI2, CCT8, COMMD3, NR2F2, GPR183, SVBP, PIMREG, DRAP1, OLFML3, SMIM19, SLC6A15, CRIP2, SNRPF, TMEM50B, QKI, HNRNPH1, PAICS, FTH1, ANP32B, SLC9D1, BDH2, TUBA1C, SLC6A13, GPC6, RUVBL2, ZRANB2, TALDO1, SMIM26, ITGB1BP1, ZNHIT3, NUMA1, DSTN, COX7A2, RPS2, TRA2B, PGAP1, KCTD12, MAP2, SLC7A8, ARL6IP1, AAMDC, ROMO1, HMGCS1, AHSP, NPHP1, NDUFA1, SLC7A11, ARMC3, CHCHD7, FRG1, CIAO2A, SPATS2L, SPTSSA, CYB5A, SAMSN1, MRPS33, NPC2, VDAC1, KDELR2, PTGDS, HBE1, RANBP1, KRT10, PSRC1, S100A13, ZFP36L2, GSTK1, CNPY2, NDC80, IFNGR1, PPIG, POLR1D, MCM7, COL6A1, HNRNPM, SLC4A1, UQCR10, MICOS10, ZFP36, SPAG6, SPINT2, TM9SF2, PSMA3, SLC5A6, P4HB, SLC1A3, NDUFAF4, SMDT1, TTC3, TCTN3, HSPA8, HBZ, RPL22, CDC20, RARRES2, CD46, VPS28, TUBA1A, VIM, FCER1G, TXN, CHCHD10, CMC2, OSTC, ERH, IFT25, TMEM107, CTSL, HP1BP3, ZWINT, NAP1L1, CIRSR, PGRMC1, S100A9, SNRPE, ATP5IF1, PTN, GET1, MRPL47, LBR, NME1, VAMP8, JPT1, SRI, AKT3, DYNLRB2, NCAM1, PPP2R5C, TXNIP, IFT57, UQCC2, UBE2D3, PLK1, COA1, DNPH1, PDLIM5, CLU, HSP90B1, STMN2, NASP, PLD3, APP, HMGN5, NUSAP1, TCTN1, AHSA1, MIEN1, RPS7, GABARAPL2, NDUFB5, AUTS2, TNFAIP8, EEF1E1, NUDT5, GPX7, HBG2, B9D1, CMC1, PAX6, VAT1L, UBE2S, PRDX5, RSL1D1, CA2, APOC1, VDAC3, MPC1, FTL, SEC13, FLNB, MEA1, HLA-B, BORCS7, FBN1, ANXA1, EFHC1, CACYBP, FZD3, PAIP2, C5orf15, AURKA, PSMD10, TPPP3, LRRC17, CD36, ALAS2, NEK2, TEKT1, ATP5F1A, SOSTDC1, PEBP1, HADHB, SLC39A12, COL5A1, APOD, NDUFB8, LYRM4, MS4A7, RRM1, SAT1, MICOS13, RUFY3, COL5A2, ZNHIT1, AP2S1, RPS24, ADGRA2, ELOC, EIF4B, LZTFL1, RPL36A, CD81, ARLN, SNX32, TMEM106C, HBM, BCCIP, FPR1, MYCBP, EXOSC8, RPL9, HMGN2, ATP5F1E, AP3S1, CST3, HAT1, CALM1, GJA1, ITM2B, RPS17, CD24, CKAP2L, ATP2C1, FXR1, SH3BGRL3, SOD1, UBC, TMEM88, PCLAF, CCNB2, LGI1, HNRNPA1L3, MT-CO2, MRPL57, DMAC1, MAF, IFTAP, ARMC1, TSPAN13, FCGR3A, MT2A, COPS8, DDX5, RAB3GAP2, GRSF1, LSM4, COPE, CBX5, CCNH, CLIC1, CALD1, SMC3, HSPH1, ATP5MC1, RHOB, KIF23, VAMP2, ACTL6A, SCCPDH, KIDINS220, CP, PGD, HSPE1, DKK3, DNER, LYVE1, ARL4C, NPM1, KIF5B, ZCRB1, ABAT, GPM6A, PCBD1, PRPS1, CFAP95, SNRPG, SLC25A5, ATP5MG, HMGB1, CX3CR1, NT5DC1, RAC1, CENPF, ITM2C, RPN2, TUBB4B, TMSB10, CFL1, ATP5F1B, THOC7, ANAPC15, C1QB, SRSF7, LIFR, LCP1, CIB1, ITGAE, BEX1, DYNLT2B, FN1, DNAJB1, FABP5, DEK, CYCS, ATP5MK, PAFAH1B1, VRK1, CD99, DNAJC19, LDHB, LRP1, SLC30A9, GANAB, TMT1A, COX14, TMBIM6, NSG1, NNAT, LARP7, ARHGDIB, CKS2, SLC20A2, FBN2, BANF1, ERP29, CCT2, MYL6, SDC2, RPL18, MT-CYB, PRXL2A, IGFBP5, BTG2, ATP11C, CKS1B, RPL3, CA14, NUDCD2, RPAIN, PTPRZ1, UBE2C, SNX3, GNAS, NDUFA2, TYROBP, ASPN, EMP3, ZNF706, SRSF3, MLLT1, NDUFS5, COX4I1, TMEM9, SCG3, LMAN2, MORN2, RPL13A, NDUFA5, TPP1, RPS12, SNRPC, U2SURP, RGS16, TUBB2B, ITGB5, EIF4A2, MPC2, SLC25A37, DAD1, LSM3, CDKN3, CTBS, ALOX5AP, SUCLG1, NOP10, TMED9, HDDC2, NDUFB2, PRAF2, GPI, SNRPB, SNRPN, IMPDH2, NREP, PIN4, MT1F, ARL1, MAP4K4, IFITM2, CCT5, HNRNPA3, SSR3, EEF1B2, RAN, RHEB, COPB2, BTG3, DAZAP2, DYNLT1, SGO2, SMARCA1, CD14, RPS6, MARCKS, PEG3, LGALS3BP, MAP1LC3B, CCL4, MRPS6, NFYB, TMEM147, PRDX4, SSR1, MORN5, PPIB, ZIC1, PBK, RBM8A, UROD, SGCE, PML, RPP30, ILF2, GSTP1, POLR2J, IFT22, SNCA, DPY30, ATRAID, HOATZ, HNRNPD, MAGED1, ATP5PO, CD74, KIF11, TCP1, CD59, MGST2, DHX30, CKLF, SLC2A12, ATP1A2, MAGOH, C11orf58, KCNK1, WNK1, FDFT1, HMGA1, PNRC2, PRSS12, TPX2, MT-ND3, IFI27L2, CLIC4, ECI2, CAPSL, ACO2, NUF2, ARF4, NUDT1, DBI, ID3, CCNA2, SERPINH1, PPP2R2B, DPCD, SELENOH, RBM47, PTGES3, DCXR, NDNF, HBG1, SEC11A, LRPAP1, NEUROD6, OLA1, C1orf54, MLLT11, TMBIM4, ABRACL, AKAP12, ZFAND6, CALU, FOXC1, ANXA5, LHX2, CRABP1, COX17, NUDC, CDC42, TMEM230, ECHDC1, GTF2H5, RPS14, SRSF1, TCEAL4, GINS2, YBX1, GLT8D2, DMKN, PLTP, ZNF22, KIAA0232, FZD8, CNTNAP2, NDUFC1, ELAVL4, CALR, ISCU, ASAH1, MAD2L1, MZT1, FAM162A, CETN3, CALM3, CTSD, FAT1, GAP43, CXADR, SNRPD1, AIF1, RPL7A, CFAP126, PRCP, FAM241A, SDHAF3, SLC25A3, COL4A2, NUCB2, TOP1, PRDX2, UQCRHL, C1QBP, MYL12A, ATP5MC3, TIMP3, SOX4, DDX18, NDUFS1, RPL12, NRCAM, GPX1, ENY2, COL4A1, RPL7, HNRNPK, UQCR11, ILF3, VPS35, RBBP4, ITGB3BP, HSPB1, CYP1B1, CCDC34, ABRAXAS1, ARL4A, RBMX, STOML2, SSR4, TUBB, SERBP1, CTSS, HBA2, PPP2CB, UBE2T, CLTC, REEP5, NFIB, TTR, BLVRB, RPL41, MGP, LMBRD1, RPA3, OGN, GLUL, H4C3, RIDA, NICOL1, SKA2, MT-ND1, UQCRH, S100A8, RPL5, ACTR2, RHOA, ASRGL1, COMT, ABHD14A, APMAP, LUM, COX7B, GMFG, AQP1, RPA2, MORF4L2, FKBP1A, SELENOT, ABHD2, TMEM123, NID2, ZNF428, TIMM10, PPA1, RFC4, ANP32E, DTYMK, MESD, RNF7, RNF5, PDIA6, TMEM167A, DDX3X, ALDOA, RBFOX2, PAFAH1B3, MRLN, TROAP, CIRBP, CD164, LAMTOR4, CD63, POU3F3, DNAJB6, DPM1, NUCKS1, ITM2A, POLR2L, FOLR1, MAP1B, SH3BGRL, MT3, BCAS2, PDGFRA, HADHA, ASPM, SLC5A3, SAT2, NUCLEOLIN, UCP2, HEMGN, MAP9, SPP1, ATP6AP2, DDX17, IFI27L1, TBR1, PDHB, CNBP, WSB1, CIMIP1, KIF2C, OTX2, PTTG1, SPA17, LYPLA2, LSM5, LSM6, HNRNPR, CAVIN2, HSPA9, BUB1, PABPC1, MEST, DRAM2, PPP1R42, CDCA3, ATP5F1C, PSMB5, TMED4, APLP2, UBE2I, SLC4A2, FXYD6, RSPH1, BGN, COLEC12, SCG5, HBA1, P2RY12, RNASEH2A, LDHA, TXNDC17, PKM, WDR11, RTN1, SERPINF1, ECRG4, C1QC, DCTN2, STMN4, TCF7L2, SEC61B, GPX8, SULT1E1, COL6A3, CXCL12, HAUS1, ARPC5, PA2G4, TIMP1, CCL3, BPI, BTG1, NID1, TTK, EEF2, SLC6A1, PCBP1, BOLA3, SGO1, HMBS, SNX31, EEF1D, NEUROD2, DRC9, PDCD10, CLDN11, ISLR, C3, BSG, LAPTM4A, GNG11, NOP58, PTP4A1, MT-ND5, NDUFA12, NEUROD1, SCP2, LGMN, TMEM256, SLC2A1, FEZ1, C1QA, NDUFB4, RCN2, HNRNPA1, CEP15, CENPN, NDUFB3, SFRP1, PCNA, LRPPRC, DUSP1, COPS3, ETFB, EIF3K, TPM2, IGF2, XPO1, HTR2C, SLC17A8, ZNF146, CFAP36, A2M, ZBTB18, TMSB15A, NFIA, TPD52L1, MRPL14, ATP6V0E1, SRSF2, KIF22, TPBG, RTN3, SMC4, PPIH, PRNP, NOVA1, HNRNPA0, ARL6IP5, GON7, FRZB, BRD8, RPL22L1, GSTM3, CTSC, RPS15, PLAC9, NDUFA3, RGS2, WLS, YWHAG, PLBD1, EPHA7, FLRT2, PRDX1, COX6C, FOS, EIF1B, PSMG2, IGFBP4, DTD1, NRN1, CENPE, SERINC1, CCDC80, UQCRFS1, RACK1, DUT, PSENEN, TPI1, PDPN, CETN2, TPRKB, IFITM3, COX7A2L, CLDN1, BCL11A, HSBP1, DYNC2LI1, CARHSP1, MACROH2A1, TMEM231, ANAPC11, SELENOP, TZMP1, PSMA4, MTRES1, GMNN, SPMIP6, HNRNPA2B1, ACAT1, CCNB1, HMGN3, TCEAL8, HIGD2A, HLA-DRA, RSL24D1, RPLP1, ZFP36L1, TMED10, CNIH4, NME5, DNAH12, NAA20, EWSR1, FUCA2, CCL2, MDK, COX8A, SFPQ, NDUFB1, CTSK, CFH, GALNT11, RPSA, GUK1, FOXG1, RTKN2, MEF2C, PRR13, RNASEH2B, RAD21, BEX2, UBXN4, COL6A2, SLC16A10, TREM2, HMOX1, XRCC6, CAT, GLO1, PPIA, MDH2, SVIL, TMEM258, RSRC2, RPL23A, MT-CO3, DCN, RPS3, HNRNPF, DYNLL1, HSPA1A, LPAR6, TPM1, TUBB1, LMNB1, SSB, SRGN, KIF18A, SLIRP, SMIM8, VCAN, ACTG1, ARPP19, EVL, MDH1, SGK1, ATP6V1F, ARPC2, BEX4, ELOB, MORF4L1, NSG2, CFAP52, DNAJB12, MRPL51, C11orf97, MKKS, STMP1, COL4A5, IGFBP7, SMIM7, PPDPF, DCLK1, NR2F1, PCMT1, DAB2, RTF1, GYPC, ACTB, KCNJ13, CSF1R, FOSB, HES1, DRC8, DEPDC1B, RACGAP1, MIF, SLC13A4, PFN1, NUDT11, CCL4L2, TSC22D1, ARL3, LAMP2, NDUFA6, PLGRKT, PSMC3, NDUFB11, ATOX1, RPS3A, TSTD1, DPM3, DYNLT5, NQO1, SCOC, CCT4, WFIKKN2, PCBP2, GNG5, ATP5PD, RAB11A, NDUFB9, CKAP5, DNALI1, APOE, HNRNPH3, RPLP0, DDX1, SLC3A2, DDX39A, CENPU, IDH1, AHCYL1, DDAH2, GPX4, VSIG4, CCDC146, POLR2K, CEBPZOS, COL11A1, ERGIC3, TXNDC12, PFDN2, CBY1, XPR1, SEZ6L2, DCAF7, PTMS, ALDH7A1, TAC1, TBCB, NARS1, MYL12B, HMGB2, MZT2B, SLC22A17, RGS21, IVNS1ABP, RPS21, FSTL1, KTN1, CAPS, RBM3, GYPB, ACAT2, PSME1, CFAP144, OST4, MSMO1, LEPROT, PTMA, C19orf53, PDIA3, CREG1, ANAPC16, HBB, OAZ1, RTN4, CD200, RAMP2, BIRC5, BNIP3L, MCTS1, TMPO, H2AX, RPL10A, NAA38, LRRIQ1, ACTR10, CKAP2, RGS1, NTPCR, NELL2, CAMTA1, CFAP300, NDUFAF3, FGFR2, CTNNA1, COL3A1, CKB, SRSF10, KIF9, SEC62, MKI67, SLC4A5, CTNNB1, CLXN, MT-ND4, BRK1, MT-ATP8, UBE2E3, PPIC, PIH1D1, EGR1, ATP6V1G1, RGS10, ADD3, CDK4, PTPRN2, SOX11, RPS18, RSPH9, MARCKSL1, H2AZ2, ARPC3, CSRP2, SMIM30, GPR34, ANP32A, FNBP1L, PXDN, SPARC, TMEM98, UCHL1, TAGLN3, H1-10, LSM8, CIAO2B, MZT2A, PCNP, ZFYVE16, ATP6V0B, SREK1IP1, SOX21, AURKB, SLC35F5, IFITM1, TMED2, EIF3F, TPT1, H3-3A, AHNAK, S100A10, COL1A1, MAGED2, HACD3, HNRNPC, GYPA, FAM216B, SIVA1, HSP90AA1, KPNA2, SLF1, TUBB2A, PRDX6, DNAJB11, ENO1, MYEF2, VMP1, SF3B6, RPL36, KNSTRN, PRDX3, TSPAN7, ZCCHC13, SNRPB2, TCEAL9, STOML3, COL1A2, CENPW, SPCS1, ALCAM, DLGAP5, FABP7, ANXA4, SLC7A6, DCTN3, PRMT1, EIF4G3, PSAP, H2AZ1, CCL14, NDUFB10, YAP1, ABI2, NDUFB7, IMMP1L, EMC2, SRSF5, GLRX, NUDT4, KLF6, TRPM3, SDHD, TMCO1, CFL2, H1-0, IDI1, PARPBP, CDO1, BZW2, COL9A1, SOX2, B2M, RPS27L, AKAP14
Column: mmc2.xlsx-Fetal_brain_5-Unnamed_0

Paper: PMC9795333 (part 1 of 6)
